Paper: PMC12420333
Gene lists read by software from the paper's tables and supplementary files (Rummagene). Names were converted to human gene symbols, whatever the organism studied; row order is not kept.

Column: MOL2-19-2557-s001.docx-6-Gene_Name
Genes (5): ACTA2 BMP10 GAPDH GDF2 TGFBR3
